Paper: PMC5788037
Gene lists read by software from the paper's tables and supplementary files (Rummagene). Names were converted to human gene symbols, whatever the organism studied; row order is not kept.

Column: NIHMS855606-supplement-supp_tab6.xlsx-STable6-Supplementary_Table_6_Primer_sequences_for_qRT-PCR
Caption: The sequences of primers used can be found in **Supplementary Table 6**
Genes (19): CXCL9, VEGFA, FABP5, UCHL1, DDIT4, IFNG, PLOD2, NDRG1, ICAM1, SLC16A3, PLOD1, CXCL10, B2M, ANGPTL4, RRAGD, CXCL11, SELE, ADM, GAL

Column: NIHMS855606-supplement-supp_tab1.xlsx-STable1-Supplementary_Table_1_Detailed_information_about_57_prognosis_associated_angiogenesis_genes
Caption: survival, and are defined as good- and poor-prognosis angiogenesis genes (GPAGs and PPAGs), respectively (**Supplementary Table 1a,b**)
Genes (57): ERBB2, CYSLTR1, TNFRSF1A, ADM2, ROCK1, PGF, ECSCR, RBM15, PTGS2, EGR3, CCN1, VEGFA, IL1B, PLCD3, SHB, CXCL17, TGFBR2, MYH9, EMCN, KRIT1, E2F7, SRPK2, ADAM15, CX3CR1, FGF10, CXCL12, SPHK1, CAV1, EPHB3, TGFBR1, CCR2, ADGRG1, C3, GPX1, COL4A1, NR4A1, ROCK2, ANG, GPI, NAA15, PLXDC1, ANGPT2, ITGA5, JUN, SCG2, HHEX, IL18, CTNNB1, CDC42, COL4A2, TNFSF12, CASP8, ADAM8, WNT7B, KLF4, S1PR1, MED1
